Gene lists read by software from the paper's tables and supplementary files (Rummagene). Names were converted to human gene symbols, whatever the organism studied; row order is not kept.

Genes (6): ASPN, CTSK, GAPDH, LUM, MGP, OGN
Column: Table1.docx-1-Primer

Genes (10): ANXA1, ASPN, COL1A1, COL3A1, COMP, CTSK, LUM, MGP, OGN, VIM
Column: Table1.docx-2-Name

Paper: PMC12119296
